Paper: PMC9437281
Source: Rummagene, which extracts columns of genes from supplementary tables. Genes are given as human symbols even where the study used another organism, and not in the table's order.

Column: fphar-13-832299.nxml--Target_gene
Caption: NOS3, IGF1, ADIPOQ, PPARG, and APOE were recognized by Cytoscape MCODE tool (Figure 6C; **Table 1**)  Screened hub genes by Cytohubba and MCODE and corresponding active ingredientsTNFPPARGAKT1IL1BPTGS2INSIGF1ICAM1APOENOS3HIF1ASERPINE1IL10ADIPOQNOTCH1AGTR1CDKN1ANFKB1PON1HMGCRMTHFRKLSHBGSERPINB7PRKCBAGTR2ENPP1BDKRB2
Genes (28): ADIPOQ AGTR1 AGTR2 AKT1 APOE BDKRB2 CDKN1A ENPP1 HIF1A HMGCR ICAM1 IGF1 IL10 IL1B INS KL MTHFR NFKB1 NOS3 NOTCH1 PON1 PPARG PRKCB PTGS2 SERPINB7 SERPINE1 SHBG TNF
